Paper: PMC10928633
Source: Rummagene, which extracts columns of genes from supplementary tables. Genes are given as human symbols even where the study used another organism, and not in the table's order.

Column: tcr-13-02-714-supplementary.pdf-0-Gene_symbol
Genes (80): EML5, SCG2, QDPR, TLX2, VPS33A, FAM163A, TH, OCRL, FAM163B, BEGAIN, DRGX, SHF, CHRNA3, MAB21L1, DRD2, SLC35D3, UBQLN1, ALG2, SLC18A2, CELF3, COG5, YIPF5, RIMBP2, CDK5R2, SAR1B, G3BP2, SLC6A2, HAND2, KCNG4, INSM2, DNAJC25, TM9SF2, UMAD1, HTATSF1, ATP6V1G1, SEZ6L2, CAMK4, GCH1, GPR22, SLC18A1, PROKR1, DDC, HAND1, TTC8, PHOX2A, FAIM2, AKAIN1, CYB561, ERLEC1, RET, RAB3C, SHC1, ARFGEF3, YIPF6, INIP, SPOCK3, DGKK, TMEM63C, PHOX2B, SYT4, CFAP20, GPR107, DNAJC3, CHGA, JKAMP, CHUK, HACD3, TNPO1, TMX4, PTPRN2, CHGB, PRLHR, L1CAM, DBH, SURF4, CHRNB4, MRAP2, TBX20, CALM2, RBM18
